Gene lists read by software from the paper's tables and supplementary files (Rummagene). Names were converted to human gene symbols, whatever the organism studied; row order is not kept.

Genes (5): ABCA8, ADH1B, CFD, CLU, CRISP3
Column: Table1.DOCX-1-Gene
Caption: Click here for additional data file

Paper: PMC9846084
